Gene lists read by software from the paper's tables and supplementary files (Rummagene). Names were converted to human gene symbols, whatever the organism studied; row order is not kept.

Genes (7): PRB3 GPANK1 MSH5 CLIC1 WHR1 BAG6 C6orf47
Column: 1297-9686-41-32.nxml--Generation
Caption: Table **1**  Mean of inbreeding coefficients in males and females of S and C linesG1G2G3G4G5G6G7G8G9G10G11G12

Paper: PMC2674413
